Gene lists read by software from the paper's tables and supplementary files (Rummagene). Names were converted to human gene symbols, whatever the organism studied; row order is not kept.

Genes (8): OAS3, G3BP1, GAPDH, RIGI, IRF2, STAT2, STAT1, EIF2AK2
Column: pnas.2412725121.sapp.pdf-2-Targets

Genes (6): ADSL, SLC38A6, IRF2, EIF2AK2, NOP14, OAS3
Column: pnas.2412725121.sapp.pdf-3-Gene

Genes (6): CASP1, DDX60, IFIT2, ISG15, FAM111A, OAS3
Column: pnas.2412725121.sapp.pdf-4-Target_names

Paper: PMC11551408
